Paper: PMC9978772
Gene lists read by software from the paper's tables and supplementary files (Rummagene). Names were converted to human gene symbols, whatever the organism studied; row order is not kept.

Column: Table_4.XLSX-Venn-IL1bvsUNtr_48
Caption: the transcriptomic responses of macrophages exposed to three different OTs (Figure 3; Supplementary materials 2–**4**)  Click here for additional data file
Genes (44): BMF, BPIFC, CAPN14, CAVIN1, CBX2, CDH24, CFI, CSRNP1, CXCL10, DGAT2, DPEP2, EGFL7, FAXDC2, FGFR1, FOS, FOXP3, GPR176, ICA1L, IL36R, KRT27, MFSD6L, MFSD8, MTCL1, NR2F1, NRAP, PCBD1, PDE6B, POMGNT2, RAVER2, RPP25, S1PR1, SDR16C5, SERPINE1, SHROOM1, SLC16A4, SLC43A1, SLC7A5, STN1, STUM, TNN, UBA7, VGF, WDR54, WNT1

Column: Table_4.XLSX-Venn-ACSvsIL1b_153
Caption: the transcriptomic responses of macrophages exposed to three different OTs (Figure 3; Supplementary materials 2–**4**)  Click here for additional data file
Genes (140): ABI2, ACOXL, ADA, ADCYAP1R1, ADGRA3, ADGRG6, ADORA2A, ADORA2B, AHDC1, ALCAM, AP2S1, ARHGAP23, ASAP2, ATF4, ATP6V1C2, B4GALT5, C5AR1, CACNA1B, CALY, CARS1, CASP9, CCDC102A, CD14, CD27, CD79A, CDH1, CDK2AP2, CHN1, CLDN7, CMC4, CNN3, CNTLN, CPT1A, CRACR2B, DAND5, DBP, DENND11, DGUOK, DNA2, DNAJC5B, DPP7, DTX4, DXO, EDN1, EEPD1, ENTPD3, EPHA1, ERC1, ERRFI1, FADS1, FAM131B, FBLN2, FBXO45, FGD6, FN1, FOSB, GALK1, GCNT1, GPA33, GPC1, GPR25, GRINA, HBEGF, HDDC3, HINT2, HIVEP3, HK2, HMX2, HR, HSH2D, IFI27L2, IFNLR1, IL11, IL18, IL1R2, IRS2, ITGA10, ITGB5, ITGB8, JUP, KLF7, KLKB1, LAMTOR4, LDLRAD4, LST1, MAFF, MANF, MECOM, MGMT, MLLT11, NAPSA, NCKAP1, NT5C, NT5DC2, NXPH4, OTUD1, OTUD7A, PCOLCE2, PDE4C, PFDN5, POU6F1, PPP2R3A, PRDM15, PRR16, PTGDR2, QSOX1, RAB11FIP1, RASGRP2, RECK, REL, RHBDD3, RNF144B, ROM1, ROS1, RPL36, RTL5, S1PR4, SCAND1, SCIN, SLC25A44, SLC41A2, SNX25, SPX, SYNPO, TBC1D2, TEN1, TFPI2, TMC7, TMEM35B, TMEM8B, TPGS1, TRAPPC6A, TREX1, TRIB1, TRIO, TSPYL5, USP42, VSIR, WASHC3, WBP1

Column: Table_4.XLSX-Venn-MSCvsIL1b_75
Caption: the transcriptomic responses of macrophages exposed to three different OTs (Figure 3; Supplementary materials 2–**4**)  Click here for additional data file
Genes (59): AFF2, AFF3, ANKS4B, BHLHA15, BNIPL, CATSPERH, CCDC184, CDC42EP5, CEP97, CHRDL2, CRIM1, DHRS7C, DNAAF8, DTX1, EFR3B, FAM216A, FGF22, GAB3, GDF15, GFRA4, GJB3, GNGT2, HCN2, HES1, IFT43, IL1B, INKA2, ITPK1, JSRP1, KBTBD3, KCNG2, LAMA5, LEAP2, LY6G6F, MAP6, NKAIN1, PANK1, PRXL2B, PTGES, RARRES2, RERG, RIBC1, SERPINB10, SERTAD4, SLC25A53, SLC2A5, SLC6A9, SMC1B, SPMIP10, STAP2, SYCE1, SYNE2, TCP11, TEAD1, TMIGD2, TRPV1, ZFP69B, ZNF19, ZPBP

Column: Table_4.XLSX-Venn-PRPvsIL1b_207
Caption: the transcriptomic responses of macrophages exposed to three different OTs (Figure 3; Supplementary materials 2–**4**)  Click here for additional data file
Genes (174): ABCA1, ABCC6, ABCD4, ABCG2, ACO1, ACP2, ACSS3, ACVRL1, ALDH1L2, ALPK2, AMN1, ANGPTL4, ARHGAP22, ARMC2, ARPIN, ARRB1, ASS1, ATP1B1, B4GALNT4, BASP1, C1R, C1S, CARD9, CBLN2, CCDC8, CD244, CD38, CD55, CEMIP, CLEC5A, CLEC6A, COL11A2, COL6A2, COPZ2, CPNE8, CPT1C, CRB2, CREG1, CRYAB, CSF1R, CSF2, CTSD, CXCL13, CXCL8, CYB561A3, CYP27A1, CYP27B1, CYRIA, CYSTM1, DAB2, DAPK1, DCBLD1, DPYD, DRAM2, DUSP5, DUSP8, EEF1A2, EFCAB13, EFCAB3, EFHB, EFHC1, EMILIN1, ENKUR, F12, FAM227B, FAM89A, FCER1G, FTH1, FUCA1, FXYD6, G0S2, GATA1, GGA2, GPR34, GPR82, GUSB, HAAO, HEXB, HLA-DMA, HLA-DMB, HMGA2, HS3ST3A1, HSD11B1, HSPA6, HVCN1, IFIT3, IFT56, IGF2BP2, IL17A, IL27, IRAK3, ITGB4, ITPKA, KCNG1, KCNH4, KIF1A, LAMP3, LYN, MAFB, MAN1C1, MAP3K9, MARCO, MLNR, MMP1, MMP2, MS4A1, MX1, N4BP3, NBL1, NFAM1, NID2, NRARP, NRP1, NUGGC, OAS2, OSBPL1A, P2RX1, P2RX4, PAQR8, PHOSPHO1, PIK3IP1, PKIB, PLA2G2D, PLA2G7, PLAU, PLD3, PLK2, PLXNC1, PNPLA4, PPFIBP2, PPP1R14A, PRAM1, PTK7, RALGPS1, RET, RGS16, RILPL1, RNASE4, RNF122, RNF169, S1PR3, SCIMP, SCN1B, SCX, SDC3, SH3BP4, SH3RF3, SIGLEC1, SLC16A9, SLC20A1, SLC22A3, SLC2A9, SLC47A1, SLC66A1, SLCO2B1, SLPI, SMAD6, SOD2, SPINT1, ST6GALNAC6, SULF2, TCF7L2, TGM2, THBD, TMC4, TP53I11, TREM1, TRPM2, TSKU, UPB1, WFDC1, YPEL1, ZNF608, ZNF615

Column: Table_4.XLSX-Venn-IL1bvsUNtr_ACSvsIL1b_25
Caption: the transcriptomic responses of macrophages exposed to three different OTs (Figure 3; Supplementary materials 2–**4**)  Click here for additional data file
Genes (23): ALOX15B, ASNS, CDKN1C, CELF3, EGR2, GEMIN8, H1-10, ID3, KLC3, KLF2, MND1, PCED1B, PCK2, PHGDH, PRRG1, PVRIG, RINL, RWDD3, SDF2L1, SLC35G1, SLC6A17, TUBB3, ZNF414

Column: Table_4.XLSX-Venn-IL1bvsUNtr_PRPvsIL1b_25
Caption: the transcriptomic responses of macrophages exposed to three different OTs (Figure 3; Supplementary materials 2–**4**)  Click here for additional data file
Genes (22): CDH5, CMKLR2, COXFA4L2, FAM163A, FCRL4, FGFRL1, FLT3, FOSL1, GCM1, GPRC5A, JAG1, KCNN4, KRT25, MLANA, RTN4RL1, SACK1G, SELP, SMIM33, SPRY1, SPRY2, TNFSF14, VEGFA

Column: Table_4.XLSX-Venn-ACSvsIL1b_MSCvsIL1b_8
Caption: the transcriptomic responses of macrophages exposed to three different OTs (Figure 3; Supplementary materials 2–**4**)  Click here for additional data file
Genes (7): AOX1, CPT1B, ENDOG, FOLH1, PPP1R26, PPP2R2C, TMPRSS9

Column: Table_4.XLSX-Venn-ACSvsIL1b_PRPvsIL1b_199
Caption: the transcriptomic responses of macrophages exposed to three different OTs (Figure 3; Supplementary materials 2–**4**)  Click here for additional data file
Genes (165): ABCC2, ABCG1, ACP5, ADAM28, AIF1, ALDH1L1, ALOX5, AMBP, AOAH, AQP3, ATF5, ATP13A2, BCL6B, C1QC, C4BPA, CAMK2A, CAMKK1, CAPN3, CASS4, CCBE1, CCL14, CCL17, CCL22, CCL3, CCR6, CD163L1, CD40, CD5L, CD69, CD7, CD72, CDA, CFP, CH25H, CTSC, DCHS1, DNMT3A, DNMT3L, DOK3, DSG2, EHF, ENPP2, EPB41L3, EPOP, FCER1A, FCGRT, FLT1, FRMPD4, GAMT, GCH1, GIMAP7, GLDN, GPBAR1, GRB10, GSDMD, GSDME, HCK, HEBP1, HEXA, HK3, HSPA4L, HTR7, IDUA, IFI27, IGFBP4, IL13, IL4I1, INHBA, IRF6, IRF7, IRF8, ITGA9, JAM2, JDP2, KALRN, KCNE3, KCNQ1, KDM6B, LAIR1, LGMN, LIF, LPL, LRRC25, LRRC32, LTA, LTC4S, LYZ, MAPK13, MARCKS, MB21D2, MECR, MERTK, MOV10L1, MPP1, MTSS1, MYO18B, MYOZ1, NAALADL1, NINJ1, NMU, NR4A3, NUPR1, OAS1, P2RY13, P2RY14, PARM1, PECAM1, PFKFB3, PHLDB2, PHYHD1, PIR, PKP2, PLB1, PLTP, PMAIP1, PMP22, PTPN21, PYCARD, RAB3IL1, RAD51C, RAX, RD3, REEP1, RENBP, RIPK4, RNASE6, SAT1, SDC4, SLAMF8, SLC13A3, SLC2A10, SLC8B1, SLC9A9, SMAD1, SMPDL3A, SORBS3, SPEF2, ST6GAL1, ST6GALNAC2, STAB1, SUCNR1, SULF1, TASL, TBKBP1, TCN1, TGFBI, TLR1, TLR7, TMEM171, TMEM187, TMEM86A, TNF, TP53BP2, TRAT1, TSPAN33, TSPAN4, UCN2, USHBP1, VCAM1, VCAN, VEGFC, VLDLR, WDR59, ZBP1, ZNF462

Column: Table_4.XLSX-Venn-IL1bvsUNtr_ACSvsIL1b_PRPvsIL1b_52
Caption: the transcriptomic responses of macrophages exposed to three different OTs (Figure 3; Supplementary materials 2–**4**)  Click here for additional data file
Genes (51): A2ML1, AGO2, AKAP12, ALDH1A2, ARC, AZIN2, CD163, CEBPD, CHAC1, CLCF1, CREB5, CRELD2, CSF1, DDIT4, DGKH, ECE1, EIF4EBP1, EPHA2, EPS8, ESM1, F11R, F3, FAM184A, GPR158, GPR84, GPT2, GUCY1A1, GUCY1B1, HERPUD1, HID1, HS3ST1, HSPA5, IGSF9B, MANEAL, MATN4, NREP, NTNG2, OCSTAMP, OLFML2B, PDE11A, PSAT1, SLAMF9, SLC1A4, SOWAHB, ST8SIA5, STC1, TIMP3, TJP2, TMEM176B, TRIB3, XIRP1

Column: Table_3.XLSX-M1_down-Original; Table_2.XLSX-M1_down-Original
Caption: the largest number of “uniquely” differentially expressed genes (207 as seen on VENN diagram, **Supplementary material 3**)  Click here for additional data file
Genes (169): ADAMTS1, ADGRB2, AEBP1, AKR1C3, ALDH2, ANOS1, ANP32A, BATF3, BCL11B, CALHM5, CAPSL, CBX5, CCDC144A, CCDC83, CCNJ, CD1D, CD300A, CD79B, CDC25A, CDK6, CDSN, CENPV, CEP97, CFAP74, CHD9, CHRNA3, CHRNA4, CHSY1, CMC2, COL6A3, COL7A1, CORIN, CTTN, CUBN, CYP2F1, DBN1, DDX3Y, DDX5, DEPDC7, DLAT, DNAI3, DNAJC9, DST, ECT2, EIF1AY, ELAVL4, EPB41L2, EPM2AIP1, ETV5, EVC2, FBLL1, FCGR2C, FZD1, GALNT2, GALNT7, GARIN3, GAS7, GGA1, GJC1, GLI4, GLIPR1L1, GNA15, GNAQ, GOT1L1, GPR4, GPRIN1, GXYLT2, H2BW2, H3-3B, HHIP, HMGB3, HNRNPA2B1, HNRNPK, HOXA10, HOXA7, HOXA9, HPSE2, HTR2A, IFT81, IL4, INHBC, INPP5B, ITIH3, ITPRID2, KDM5D, KIAA1217, KIF20B, KIF23, KIR2DL4, KMT2A, KRTAP5-2, LAPTM4A, LDLRAD3, LILRA5, LMO2, LRRN1, LRRN4, LYST, MARCKSL1, MBD6, MDM4, MELTF, MSI2, NEIL3, NEK2, OPRPN, OR2F1, OSBPL5, PALLD, PCGF5, PCMT1, PDE10A, PDZD9, PELI2, PHACTR1, PHLPP1, PKN2, PLCH1, POMP, POU3F4, PPEF1, PPM1D, PTGDR2, PTGS1, QSER1, R3HDM2, RAPGEFL1, RGMA, RNFT2, RPS4Y1, RTN4, RUBCNL, RUFY2, SEC14L4, SH2D1A, SIGLEC9, SIRAL2, SLC22A7, SLC44A5, SLC7A11, SLC7A3, SMPD3, SORT1, SOX4, SP4, SPCS2, SPRED2, STS, SYCE1, TCF7, TFF3, TFPI, TIMM23B, TNFRSF21, TRD, TRDMT1, TSPAN11, TSPYL4, UBASH3B, UBE2J1, USP9Y, WFDC3, XCL1, YWHAQ, ZBTB12, ZBTB44, ZNF169, ZNF257, ZNF736

Column: Table_3.XLSX-M1_down-Gene; Table_2.XLSX-M1_down-Gene
Caption: the largest number of “uniquely” differentially expressed genes (207 as seen on VENN diagram, **Supplementary material 3**)  Click here for additional data file
Genes (169): ADAMTS1, ADGRB2, AEBP1, AKR1C3, ALDH2, ANOS1, ANP32A, BATF3, BCL11B, CALHM5, CAPSL, CBX5, CCDC144A, CCDC83, CCNJ, CD1D, CD300A, CD79B, CDC25A, CDK6, CDSN, CENPV, CEP97, CFAP74, CHD9, CHRNA3, CHRNA4, CHSY1, CMC2, COL6A3, COL7A1, CORIN, CTTN, CUBN, CYP2F1, DBN1, DDX3Y, DDX5, DEPDC7, DLAT, DNAI3, DNAJC9, DST, ECT2, EIF1AY, ELAVL4, EPB41L2, EPM2AIP1, ETV5, EVC2, FBLL1, FCGR2C, FZD1, GALNT2, GALNT7, GARIN3, GAS7, GGA1, GJC1, GLI4, GLIPR1L1, GNA15, GNAQ, GOT1L1, GPR4, GPRIN1, GXYLT2, H2BW2, H3-3B, HHIP, HMGB3, HNRNPA2B1, HNRNPK, HOXA10, HOXA7, HOXA9, HPSE2, HTR2A, IFT81, IL4, INHBC, INPP5B, ITIH3, ITPRID2, KDM5D, KIAA1217, KIF20B, KIF23, KIR2DL4, KMT2A, KRTAP5-2, LAPTM4A, LDLRAD3, LILRA5, LMO2, LRRN1, LRRN4, LYST, MARCKSL1, MBD6, MDM4, MELTF, MSI2, NEIL3, NEK2, OPRPN, OR2F1, OSBPL5, PALLD, PCGF5, PCMT1, PDE10A, PDZD9, PELI2, PHACTR1, PHLPP1, PKN2, PLCH1, POMP, POU3F4, PPEF1, PPM1D, PTGDR2, PTGS1, QSER1, R3HDM2, RAPGEFL1, RGMA, RNFT2, RPS4Y1, RTN4, RUBCNL, RUFY2, SEC14L4, SEM1, SH2D1A, SIGLEC9, SIRAL2, SLC22A7, SLC44A5, SLC7A11, SLC7A3, SMPD3, SORT1, SOX4, SP4, SPCS2, SPRED2, STS, SYCE1, TCF7, TFF3, TFPI, TIMM23B, TNFRSF21, TRDMT1, TSPAN11, TSPYL4, UBASH3B, UBE2J1, USP9Y, WFDC3, XCL1, YWHAQ, ZBTB12, ZBTB44, ZNF169, ZNF257, ZNF736

Column: Table_3.XLSX-M1_up-Original; Table_3.XLSX-M1_up-Gene; Table_2.XLSX-M1_up-Original; Table_2.XLSX-M1_up-Gene
Caption: the largest number of “uniquely” differentially expressed genes (207 as seen on VENN diagram, **Supplementary material 3**)  Click here for additional data file
Genes (189): ACAA1, ADAMTS6, ADD3, ANK3, ANXA6, AP3M2, APOL3, APRT, AREL1, ARHGAP45, ARID5A, ATP10A, ATP8B2, AUTS2, BACC1, BAG3, BIN1, BMS1, BTG1, BTN3A3, C11orf21, CAPN2, CBLB, CCR7, CD200R1, CD27, CD48, CD55, CEPT1, CERS2, CFP, CIB1, CNIH4, CNOT11, COL1A2, COTL1, COX7C, CTSL, CTSZ, DEF8, DOCK9, DPH5, E4F1, EEF1G, EEF2, EIF3F, EIF3K, EIF4E2, ELMO1, EPB41, EPSTI1, ERAP2, ERMAP, ESYT1, FBLN7, FBXO34, FLNA, FOXO1, FOXP1, FUCA1, FXN, FYB1, GBP4, GGT1, GIMAP2, GIMAP8, GMPPA, GNL3, GPA33, GPR155, GYPC, HCFC2, HEBP1, HLA-B, HLA-G, IFIH1, IKZF4, IL12RB1, IL27RA, IL4R, IMPACT, INPP4B, KDM7A, KIAA0513, KISS1R, LAMP3, LDLRAP1, LFNG, LIPA, LITAF, LPIN1, LPIN2, LRIG1, LRRC8C, LRRC8D, LRRN3, LTA, MAF, MFNG, MGAT1, MLLT3, MPP7, MPZL3, NELL2, NFKBIA, NKIRAS1, NMRK1, NOG, NOP53, NPAS2, P4HA1, PABPC1, PAG1, PANK4, PARP11, PDE4B, PFDN5, PGAP1, PLAC8, PLEKHA2, PLEKHO1, PNP, POLR3E, PRORP, PSME2, PUS1, PYHIN1, RASA3, RASSF2, RGS1, RGS16, RGS19, RIMS4, RLN1, RNF213, RPL12, RPL13, RPL13A, RPL17, RPL29, RPL30, RPL31, RPL32, RPL6, RPL7A, RPL9, RPLP1, RPLP2, RPS10, RPS15A, RPS18, RPS19, RPS6KA3, RSAD2, S100A6, S100B, S1PR1, SAMHD1, SEMA3A, SEMA4C, SFMBT2, SLA2, SMIM20, SMURF2, SPATA13, SPIN3, SPON1, SQOR, STIM2, SUSD3, TES, TLK1, TMEM128, TOMM5, TPP2, TRIM69, TRMT10C, TSPAN14, TUBA4A, TXK, UBALD2, UPP1, YTHDC2, ZFAND6, ZNF16, ZNF229, ZNF302, ZNF883, ZNFX1

Column: Table_2.XLSX-PrP-Gene_ID
Caption: to interrogate the transcriptomic responses of macrophages exposed to three different OTs (Figure 3; **Supplementary materials 2**)  Click here for additional data file
Genes (21): ABCC6, ADAM28, CCBE1, CCDC8, CCL17, CCL22, CD163, CD163L1, CMKLR2, DNAAF1, DSG2, ESM1, GPBAR1, IGFBP4, IL17A, MATN4, NMU, NTNG2, SLAMF9, STC1, VCAM1

Column: Table_2.XLSX-MSC-Gene_ID
Caption: to interrogate the transcriptomic responses of macrophages exposed to three different OTs (Figure 3; **Supplementary materials 2**)  Click here for additional data file
Genes (20): AOX1, CD160, CHRDL2, CSF3, DNAAF1, FAM216A, GFRA4, GNGT2, IL1B, IL31, INKA2, KCNK13, MTMR11, NKAIN1, PRXL2B, RARRES2, RERG, SMC1B, STAP2, TSACC

Column: Table_2.XLSX-ACS-Gene_ID
Caption: to interrogate the transcriptomic responses of macrophages exposed to three different OTs (Figure 3; **Supplementary materials 2**)  Click here for additional data file
Genes (19): A2ML1, CCBE1, CCL17, CCL22, CD163, CD163L1, CREB5, DAND5, DNMT3L, ESM1, IGFBP4, NR4A3, NTNG2, PARM1, RNASE6, SLAMF9, STC1, TIMP3, TMC7

Column: Table_2.XLSX-IL1b_only-Gene_ID
Caption: to interrogate the transcriptomic responses of macrophages exposed to three different OTs (Figure 3; **Supplementary materials 2**)  Click here for additional data file
Genes (28): A2ML1, ARC, CDH5, CDKN1C, CEBPD, CHAC1, CREB5, CSF3, DDIT4, DNAAF1, EPS8, ESM1, GLI1, GPR84, GPRC5A, GPT2, IGSF9B, KLC3, MTMR11, NR2F1, PEAK3, PPBP, PSAT1, SLAMF9, STC1, TRIB3, WNT1, XIRP1
